Paper: PMC10919208
Gene lists read by software from the paper's tables and supplementary files (Rummagene). Names were converted to human gene symbols, whatever the organism studied; row order is not kept.

Column: crc-23-0396-s05.docx-0-Target
Genes (16): ATF3 BHLHE40 EGLN1 EGLN2 EGLN3 FOS FOSB FOSL1 FOSL2 HIC1 MCM7 NR4A1 RB1 SERPINB9 VEGFA VHL
